Gene lists read by software from the paper's tables and supplementary files (Rummagene). Names were converted to human gene symbols, whatever the organism studied; row order is not kept.

Genes (142): PDZD8 MAP1S PIGT DNAJC6 KL C1QTNF6 NSUN5 TRAF3IP3 MTCH2 JAML TFPT RAC2 ZNF79 EML3 SMARCAL1 FRMD3 IQGAP2 TNFRSF1B HCLS1 SNRPB TRIM28 LAIR1 NOP2 MCM5 CAD SLC22A5 NET1 MAST4 ATP13A2 GTF3C5 TRMT1 SMG9 IRF3 BYSL SHKBP1 ITGB2 PAXX TUB LIMK2 PIK3CG CNPY3 ZNF697 EIF4EBP2 KXD1 EXOSC10 MAP7 CD52 ADRM1 CACHD1 PLEKHM2 PKN1 FNIP2 DIP2C MCCC2 HDAC1 SLC25A19 SFXN1 H2AX HSPA9 ITK LETM1 NUP188 CCDC97 ARID5A GRAMD1A DDX41 GPR171 ELOF1 GPAT3 GRB10 PNKP SNRPA PCYOX1 SF3A3 VAV1 ACD EHMT2 SF3A2 SART1 ZDHHC9 PDE10A LCP2 PIK3IP1 PPP6R1 EIF3G TAPBPL RNF31 NLRC5 MRO ICAM2 PRKCSH ITGB7 ARHGAP25 WDFY3 FAM53C BRPF1 CYB561A3 MAP4K1 CYTH4 DPP9 SLAMF8 USP51 FKBP15 SELPLG SLIT2 ACOX1 PGS1 SLC25A44 SELL GLA DAGLB MARS1 TTC39B THAP11 TNFRSF21 SRM KIAA0513 HCK PARVG BEND7 KARS1 ENOX2 ILDR2 GPR18 SYTL3 RALGDS ATP7B XPO6 EIF2B1 INSR CANT1 AHCYL2 SP140 MCM7 FHOD1 MBOAT7 IKZF1 BTK SLAMF7 PDZD2 YARS1 FLII
Column: pone.0282534.s004.docx-0-Gene_name
Caption: 17 contained 27 and 39 respectively. We listed all the hub genes identified in **S2 Table**  The identified hub genes.(DOCX)  Click here for additional data file

Genes (34): MUS81 RNASEH2A TIPIN FANCG POLH UBE2T RNASEH2B XRCC6 LIG1 APEX1 FANCI POLE POLD1 MAD2L2 RAD23A H2AX PARP1 ERCC3 XRCC1 TOPBP1 RNF4 SMARCAL1 APEX2 HMCES BRCC3 POLB XRCC4 DONSON PNKP TP53BP1 POLE4 CHEK1 EME1 FEN1
Column: pone.0282534.s005.docx-0-Gene_symbol
Caption: for the genes, and plotted the proportion of DDR-related genes in the modules in **S3 Table**  The genes related to DNA damage response in the identified module.(DOCX)  Click here for additional data file

Paper: PMC10270345
